Paper: PMC8261504 (part 14 of 183)
Source: Rummagene, which extracts columns of genes from supplementary tables. Genes are given as human symbols even where the study used another organism, and not in the table's order.

Column: ADVS-8-2101458-s013.xlsx-S_Table_8_3_GSE21032-Unnamed_13
Caption: Supporting Table 8.3  Click here for additional data file
Genes (2495): A1BG, AAK1, AARS1, AASDH, ABAT, ABCA1, ABCA3, ABCA5, ABCA7, ABCB6, ABCC4, ABCC5, ABCC9, ABCD1, ABCG2, ABI2, ABL2, ACAA2, ACACB, ACADSB, ACAN, ACAT1, ACER1, ACER3, ACHE, ACO2, ACOT11, ACOT7, ACOX1, ACOX2, ACP1, ACSL1, ACSL3, ACSL6, ACTA2, ACTB, ACTN1, ACTR2, ADA, ADAM12, ADAM17, ADAM2, ADAM23, ADAMTS2, ADAT2, ADCY1, ADCY2, ADCY3, ADCY5, ADCY6, ADD1, ADD3, ADGRG6, ADH1A, ADI1, ADORA2B, ADRA2A, ADSL, AEN, AFAP1L2, AGA, AGAP2, AGER, AGO1, AGO2, AGO3, AGR2, AGXT2, AHCY, AHCYL1, AHNAK, AHR, AHRR, AHSG, AIMP2, AJAP1, AK5, AKAP12, AKAP13, AKAP9, AKR1C3, AKR1C4, AKT1, AKT2, AKT3, AKTIP, ALAS2, ALB, ALCAM, ALDH1A2, ALDH1B1, ALDH1L1, ALDH2, ALDH3A1, ALDH3A2, ALDH3B1, ALDOA, ALDOB, ALDOC, ALG13, ALG5, ALMS1, ALOX15B, ALOX5, ALOX5AP, ALPK1, ALX1, AMIGO2, AMN, AMPD1, ANAPC10, ANAPC2, ANAPC4, ANGPT2, ANGPTL1, ANGPTL2, ANGPTL4, ANK1, ANKLE2, ANP32E, ANPEP, ANTXR2, ANXA1, ANXA2, ANXA3, ANXA4, ANXA5, ANXA6, ANXA8L1, AOC2, AP1B1, AP2A1, AP2M1, AP2S1, AP3B2, AP3S1, AP3S2, APC, APC2, APEX1, APLP2, APOA2, APOBEC3A, APOBEC3G, APOD, APOE, APOOL, APP, AQP11, AQP9, AR, ARC, AREG, ARF3, ARF4, ARF6, ARFGAP1, ARFGAP3, ARG1, ARHGAP18, ARHGAP21, ARHGAP24, ARHGAP32, ARHGAP45, ARHGDIA, ARHGDIB, ARID3A, ARL4A, ARL4C, ARL5A, ARMC9, ARPP21, ARRB1, ARRB2, ARSK, ASAP2, ASB13, ASMTL, ASNS, ASPH, ASPM, ASTN2, ATF2, ATF3, ATG12, ATIC, ATM, ATP10B, ATP11B, ATP1B1, ATP2B1, ATP5F1B, ATP5F1C, ATP5MC3, ATP5ME, ATP5PF, ATP6V0A2, ATP6V0B, ATP6V0C, ATP6V0E1, ATP6V1B2, ATP6V1C1, ATP6V1C2, ATP7B, ATP8A1, ATP8A2, ATP8B4, ATR, AUNIP, AURKA, AURKB, AXIN1, B2M, B3GALT6, B3GAT2, B3GNT3, B3GNT5, B4GALT1, B4GALT5, BAD, BAG1, BAG2, BAP1, BBC3, BCAS3, BCAT1, BCL11A, BCL11B, BCL2, BCL2L1, BCL2L10, BCL6, BCL9L, BCLAF1, BCR, BDH1, BDKRB1, BDKRB2, BEX1, BFAR, BGN, BHLHE22, BHLHE40, BHLHE41, BID, BIRC2, BIRC5, BLK, BLM, BLNK, BMI1, BMP1, BMP4, BMP7, BNIP3, BNIP3L, BOK, BOLA2, BOP1, BORCS8-MEF2B, BPIFB1, BRAT1, BRCA1, BRCA2, BSDC1, BTBD1, BTBD2, BTG2, BTG3, BTRC, BUB1, BZW1, C11orf58, C16orf89, C1QB, C1R, C2, C3, C3orf62, C5orf34, C6, C6orf52, C7, CA2, CA4, CA7, CAB39L, CACNA2D1, CACNA2D4, CACNB1, CACYBP, CAD, CADM3, CAGE1, CALCRL, CALM1, CALM2, CALR, CAMK2G, CAMP, CAND1, CANX, CAP1, CAPN8, CARHSP1, CARM1, CARMIL1, CARS1, CASK, CASP1, CASP10, CASP12, CASP3, CASP6, CASP7, CAST, CAT, CAVIN1, CBFA2T3, CBFB, CBL, CBR1, CBX5, CBX7, CCDC38, CCDC85B, CCER1, CCL13, CCL16, CCL18, CCL20, CCL3L1, CCL4L2, CCL5, CCL7, CCN1, CCNA2, CCNB1, CCND1, CCND2, CCND3, CCNE1, CCNE2, CCNG2, CCR1, CCR2, CCR5, CCR9, CCT2, CCT4, CCT6A, CCT7, CD109, CD1D, CD200, CD24, CD244, CD247, CD28, CD33, CD36, CD38, CD3D, CD44, CD47, CD53, CD55, CD58, CD59, CD63, CD70, CD79A, CD81, CD82, CD86, CD99, CDAN1, CDC20B, CDC25B, CDC34, CDC42, CDC42BPA, CDC42EP1, CDC42SE1, CDC45, CDC50B, CDC6, CDCA7, CDH1, CDH4, CDH6, CDIN1, CDIPT, CDK1, CDK10, CDK11A, CDK19, CDK2, CDK2AP1, CDK4, CDK7, CDK8, CDKN1A, CDKN1B, CDKN1C, CDKN2A, CDKN2B, CDKN2C, CDKN3, CDSN, CEBPA, CEBPB, CEBPD, CEBPG, CELA2A, CELF2, CENPA, CENPC, CENPF, CENPH, CENPK, CENPN, CENPU, CENPV, CEP55, CEP68, CFAP57, CFD, CFHR1, CFLAR, CGA, CGREF1, CHAD, CHADL, CHD9, CHEK1, CHEK2, CHI3L1, CHIA, CHKB, CHMP2A, CHPF, CHRM5, CHRNB3, CHST13, CHSY3, CHUK, CIAPIN1, CIB1, CIDEB, CILK1, CIP2A, CISH, CITED2, CKAP2, CKAP2L, CKAP4, CKAP5, CKB, CKLF, CKS1B, CLASP1, CLBA1, CLCN4, CLDN1, CLDN4, CLDN7, CLDND1, CLEC7A, CLIC3, CLIP1, CLP1, CLPB, CLPTM1L, CLSTN1, CLTA, CLTB, CLTC, CLTCL1, CLU, CMA1, CMC2, CMPK1, CNDP2, CNOT12, CNOT2, CNTN4, COG6, COL10A1, COL13A1, COL15A1, COL16A1, COL17A1, COL1A1, COL1A2, COL2A1, COL3A1, COL4A1, COL5A2, COL6A1, COPA, COPRS, CORO2B, COX15, COX4I1, COX6A1, COX8A, COXFA4, CPE, CPEB3, CPEB4, CPM, CPN2, CPQ, CPXM2, CRABP2, CRACD, CRADD, CREB1, CREB3, CREBBP, CRELD2, CREM, CRIM1, CRK, CRY1, CRY2, CRYAB, CRYGS, CSF1, CSF2, CSF2RB, CSF3, CSNK1A1, CSNK1D, CSNK1E, CSNK1G3, CSNK2A1, CSRP1, CST7, CSTF1, CSTF3, CTCF, CTDP1, CTDSPL, CTLA4, CTNNA1, CTNNA2, CTNNAL1, CTNNB1, CTNS, CTPS1, CTRB2, CTSC, CTSE, CTSF, CTSH, CTSK, CTSV, CTSZ, CTTN, CUEDC1, CUL1, CUX1, CWF19L1, CX3CL1, CX3CR1, CXADR, CXCL1, CXCL10, CXCL11, CXCL12, CXCL13, CXCL2, CXCL3, CXCL5, CXCR2, CXCR6, CYB5A, CYB5R1, CYBA, CYLD, CYP11A1, CYP1A1, CYP1B1, CYP24A1, CYP26C1, CYP2A7, CYP2C18, CYP2J2, CYP2S1, CYP3A4, CYP46A1, CYP4A11, CYP4X1, CYP51A1, CYS1, CYSLTR2, CYTH3, CYTIP, DAB2, DAO, DAP, DAPP1, DBF4, DBP, DBX1, DCC, DCP2, DCT, DCTN2, DCXR, DDB1, DDB2, DDC, DDIT4L, DDOST, DDR1, DDX17, DDX20, DDX39B, DDX54, DDX56, DDX6, DEF6, DEFB127, DEK, DEPDC1, DES, DESI1, DFFA, DGAT2, DGKA, DGKE, DGLUCY, DHCR7, DHRS1, DICER1, DIDO1, DIO2, DIPK1B, DIS3, DKC1, DKKL1, DLGAP1, DLGAP5, DLK1, DLST, DMD, DMWD, DNAH11, DNAJA1, DNAJA3, DNAJB1, DNAJB6, DNAJC3, DNAJC5G, DNASE1L2, DNMBP, DNMT1, DNMT3A, DNMT3B, DOCK10, DOCK11, DOK1, DOK4, DOLK, DPP4, DPYD, DPYSL2, DROSHA, DSG2, DTD1, DTWD2, DUOX2, DUSP1, DUSP3, DUSP4, DUSP5, DUSP6, DUSP7, DYNAP, E2F1, E2F3, E2F4, E2F5, ECI1, ECM1, ECM2, ECT2, EDEM1, EDN2, EDN3, EEF1A1, EEF2, EFCAB11, EFNA3, EFR3A, EFS, EGFR, EGR3, EHMT2, EIF1, EIF1AX, EIF2AK2, EIF2AK3, EIF2S1, EIF2S3, EIF3A, EIF3E, EIF3K, EIF3L, EIF4A1, EIF4A2, EIF4B, EIF4E, EIF4EBP1, EIF4G1, EIF4G2, EIF5AL1, ELAVL1, ELAVL4, ELF3, ELK1, ELOVL2, ELOVL6, EMC2, EMC7, EMP1, EMX1, ENAH, ENC1, ENG, ENGASE, ENO1, ENO2, ENO3, ENPEP, ENTPD1, ENTPD2, ENTPD4, EOLA1, EP300, EPAS1, EPB41, EPHA2, EPHA3, EPHB2, EPHB4, EPHX1, EPHX2, EPRS1, EPS8, ERAL1, ERBB2, ERCC1, ERCC2, ERCC3, ERCC6, ERG, ERG28, ERGIC1, ERRFI1, ESD, ESPL1, ESR1, ESYT1, ETF1, ETHE1, ETNK1, ETS2, ETV1, ETV5, EVA1C, EVC2, EXOC5, EXOC8, EXOSC10, EXOSC2, EXOSC4, EXOSC7, EXT1, EZH2, F10, F11R, F13A1, F2R, F2RL2, F7, FABP5, FABP6, FADD, FADS1, FAM131A, FAM131B, FAM133A, FAM13A, FAM162A, FAM171B, FAM178B, FAM216A, FAM217A, FAM76A, FANCB, FAP, FARSA, FAS, FASLG, FASTK, FASTKD3, FAU, FBN1, FBXO22, FBXO5, FCAMR, FCER1G, FCER2, FCGR1A, FCGR2A, FCMR, FDXR, FEN1, FERMT2, FGA, FGB, FGD4, FGF1, FGF12, FGF13, FGF2, FGF21, FGF23, FGF4, FGF8, FGFBP1, FGFR1OP2, FGFR4, FGG, FGR, FHL1, FIBIN, FIGNL1, FKBP2, FKBP4, FKBP8, FLI1, FLNA, FLNB, FLT4, FMOD, FN1, FNBP1, FNBP1L, FOS, FOSL1, FOXM1, FOXO1, FOXO3, FOXQ1, FPGT, FPR1, FPR3, FRAT2, FSCN2, FTSJ3, FUT6, FXYD2, FYB1, FYN, FZD1, FZD2, FZD4, FZD6, G0S2, G3BP2, G6PC1, G6PD, GAB1, GABARAP, GABARAPL1, GABPB1, GABRA1, GABRA3, GABRA5, GABRA6, GAD2, GADD45A, GADD45B, GALC, GALE, GALK1, GALNT13, GALNT14, GALNT5, GALNT6, GAPDH, GART, GATA3, GATA4, GBF1, GBP2, GC, GCGR, GCH1, GCHFR, GCK, GDF1, GDF11, GDF15, GDF3, GDI2, GDPD3, GEM, GFAP, GFOD1, GFRA3, GGA2, GGA3, GGCX, GGT1, GH1, GH2, GHR, GINS1, GINS3, GJA1, GJA4, GJB5, GLA, GLB1, GLG1, GLI2, GLIPR1, GLRA2, GLS2, GLYAT, GMFB, GMNN, GNA11, GNA12, GNA13, GNA15, GNAI1, GNAI2, GNAO1, GNAQ, GNAS, GNAZ, GNB1, GNB3, GNB5, GNG2, GNG3, GNMT, GNPDA1, GOLGA8A, GOLT1A, GOT1, GP6, GPATCH2, GPC1, GPC5, GPC6, GPD1L, GPD2, GPI, GPM6B, GPR15LG, GPR18, GPR19, GPRC5A, GPRIN3, GPX2, GPX4, GRAMD4, GRB14, GRB2, GREM1, GRIK5, GRIN2A, GRIN2C, GRK3, GRK6, GRN, GSDME, GSK3B, GSTM1, GSTO2, GSTT2, GTF2A2, GTF2F1, GTF2F2, GTSE1, GUSB, GXYLT1, GYPA, GZMB, GZMK, H1-0, H1-10, H2AC12, H2AC8, H2AZ2, H2BC21, H3C14, H4C16, H4C3, HADH, HADHA, HADHB, HAMP, HARS2, HAS2, HAX1, HBB, HBE1, HBEGF, HCST, HDAC1, HDAC5, HDAC9, HELLS, HERC5, HERPUD1, HES1, HEY2, HGF, HIF1A, HIF3A, HILPDA, HIP1, HIPK1, HIPK3, HIRA, HK2, HLA-A, HLA-B, HLA-DMA, HLA-DOB, HLA-DPB1, HLA-DQA1, HLA-DQA2, HLA-DQB1, HLA-DRA, HLA-DRB1, HLA-DRB3, HLA-E, HLA-F, HMG20B, HMGB3, HMGCS1, HMGN1, HMGN2, HMOX1, HNMT, HNRNPH1, HNRNPM, HOOK1, HOXA1, HOXA10, HOXA5, HOXB2, HOXB3, HOXB4, HOXB6, HOXB7, HOXD8, HOXD9, HP1BP3, HPDL, HRAS, HRK, HS3ST1, HS3ST5, HS6ST1, HSD11B1, HSD17B10, HSDL2, HSP90AA1, HSP90AB1, HSP90B1, HSPA13, HSPA1A, HSPA2, HSPA6, HSPA8, HSPA9, HSPBAP1, HTATIP2, HTT, HUWE1, HYPK, IARS1, ICAM1, ICMT, ICOS, ID1, ID3, ID4, IDI1, IDO2, IER3, IFI16, IFI27, IFIT2, IFITM1, IFNA16, IFNA2, IFNA4, IFNA5, IFNAR1, IFNAR2, IFNG, IFNGR1, IFRD1, IFT81, IGF1, IGF2, IGF2BP3, IGFBP4, IGFBP6, IGFBP7, IGSF9B, IKZF2, IL11, IL12RB2, IL13RA1, IL13RA2, IL16, IL17A, IL18, IL18RAP, IL1B, IL1R1, IL1RAP, IL2, IL20RA, IL2RA, IL2RG, IL3, IL32, IL33, IL33R, IL36B, IL4, IL4R, IL6R, IL6ST, IL7R, ILK, INHA, INHBB, INHBE, INPP5D, INPPL1, INSIG1, INSR, INTS6, INTS6L, IQCC, IQGAP1, IQGAP3, IRAG2, IRAK3, IRF1, IRF2, IRF3, IRS1, IRS2, ISG15, ISG20, ISOC1, ITCH, ITFG1, ITGA1, ITGA2, ITGA2B, ITGA3, ITGA4, ITGA6, ITGA7, ITGAV, ITGAX, ITGB1, ITGB2, ITGB3BP, ITGB5, ITGB6, ITIH5, ITPRID2, ITSN1, IZUMO1R, JAG1, JAK1, JAK3, JAML, JUN, JUNB, JUND, KCNH3, KCNH8, KCNIP3, KCNJ8, KCNK3, KCNN4, KCNQ1, KCNT1, KDM5D, KDSR, KERA, KIAA0825, KIF15, KIF21B, KIF23, KIF4A, KIT, KITLG, KL, KLC1, KLF2, KLF5, KLF9, KLHDC4, KLHL21, KLHL7, KLK5, KLRC1, KMT5B, KNTC1, KPNA3, KPRP, KRAS, KRIT1, KRT1, KRT12, KRT13, KRT16, KRT17, KRT18, KRT19, KRT32, KRT6A, KRT6B, KRT8, KYNU, L1CAM, L3MBTL3, LAMA1, LAMB1, LAMC1, LAMP2, LAMTOR2, LAPTM4A, LAPTM4B, LARP1, LCAT, LCK, LCP2, LDB1, LDHB, LEF1, LEFTY1, LGALS1, LGMN, LHB, LHCGR, LIFR, LIG1, LIG4, LILRA5, LILRB2, LIMD2, LIPG, LITAF, LMBR1, LMLN, LMNA, LMTK2, LONRF3, LOX, LOXL2, LPCAT1, LPCAT3, LPCAT4, LPGAT1, LPL, LRATD1, LRBA, LRIG1, LRP11, LRP8, LRPAP1, LRRC15, LRRC17, LRRC25, LRRC26, LRRC8C, LRRFIP2, LRRN3, LSM4, LTA, LTB, LTBP2, LTO1, LUC7L2, LY6D, LY6E, LYL1, LYPD6, LYRM7, LYSMD2, LYST, LZTR1, LZTS1, MACROH2A1, MAD2L1, MAFA, MAFF, MAGEA1, MAGOH, MAK, MALT1, MAN1A2, MAN1B1, MAN2B1, MANF, MANSC1, MAOA, MAP1B, MAP2, MAP2K1, MAP2K4, MAP2K6, MAP3K1, MAP3K10, MAP3K14, MAP3K2, MAP3K3, MAP3K8, MAP3K9, MAP7D3, MAPK1, MAPK13, MAPK14, MAPK3, MAPK6, MAPK8, MAPK8IP1, MAPK8IP2, MAPK8IP3, MAPK9, MARCKS, MARCKSL1, MARK1, MARK2, MARVELD1, MAST4, MAX, MBD4, MBOAT7, MBP, MCFD2, MCL1, MCM10, MCM3, MCM4, MCM6, MCM7, MCMBP, MCTP1, MDH1, MDM2, MED10, MED12, MED13, MED13L, MED16, MED17, MED28, MEF2A, MEF2C, MEF2D, MEST, MFAP3, MFAP4, MFSD11, MGAT4B, MGP, MIA2, MICAL3, MICB, MITF, MKI67, MKRN2, MLLT11, MLLT3, MLPH, MLXIPL, MMEL1, MMP1, MMP15, MMP2, MMP23B, MMP3, MMP7, MMP9, MNAT1, MOCS2, MOCS3, MORF4L1, MORF4L2, MPEG1, MPO, MPP2, MRAP2, MRE11, MRPL12, MRPL22, MRPL49, MRPL50, MRPL52, MRPS2, MRPS26, MRS2, MRTFB, MS4A2, MS4A6A, MSRA, MSRB3, MST1, MT-ATP6, MT1B, MT1F, MT1H, MT1M, MT1X, MT2A, MTERF3, MTOR, MTPN, MTR, MTTP, MTUS1, MUC1, MUC15, MUC5B, MVK, MX1, MX2, MXI1, MYB, MYBBP1A, MYC, MYCN, MYH11, MYH2, MYL4, MYL5, MYLIP, MYO1B, MYO5C, MYRF, N4BP1, NAE1, NAP1L1, NARS2, NASP, NAT1, NBAS, NBPF1, NCBP1, NCF2, NCF4, NCK1, NCK2, NCKAP1, NCKAP5, NCOA1, NCOA2, NCOA4, NCOR2, NDC80, NDFIP1, NDRG1, NDUFA5, NDUFB2, NDUFS4, NECAP1, NEDD4, NEDD9, NEFH, NEFL, NEK2, NELFB, NELL1, NELL2, NEMP1, NETO1, NETO2, NEURL3, NEUROD1, NF1, NFATC1, NFATC3, NFATC4, NFE2L2, NFIB, NFIL3, NFKB1, NFKB2, NFKBIA, NFKBIB, NFRKB, NFXL1, NFYB, NGEF, NGF, NGFR, NINJ1, NIPAL2, NIPBL, NKG7, NME1, NMRAL1, NMRK1, NMUR1, NNT, NOL4, NOP56, NOP58, NOTCH1, NOTCH3, NOTCH4, NOX1, NOX4, NPAS1, NPR1, NPTX2, NPTXR, NPY, NPY1R, NQO1, NQO2, NR0B1, NR1H3, NR2F6, NR4A2, NR4A3, NRAS, NRBP1, NRCAM, NRF1, NRGN, NRIP1, NRIP3, NRK, NRP1, NRXN2, NSDHL, NSMCE1, NTAN1, NTRK1, NUDC, NUP153, NUP205, NUP210, NUP35, NUP42, NUP50, NUP54, NUP62CL, NUSAP1, NXT2, NYNRIN, OAZ1, OCLN, ODF2, OIP5, OLFM1, OLFML3, OMD, ONECUT1, OPALIN, OPLAH, OPN3, OR51A7, OR5AU1, ORC1, ORC3, ORC6, OSGIN1, OSM, OSR2, OVGP1, OVOL1, OXR1, P2RX4, P2RY14, P4HA2, P4HB, PAAF1, PABPC1, PABPN1, PACS2, PACSIN3, PAFAH1B3, PAK1, PAK2, PALM3, PAPOLA, PAPSS1, PARM1, PARP1, PARP2, PARP8, PAXIP1, PBK, PBX1, PCBP1, PCDH19, PCDHB5, PCDHGA12, PCK1, PCNA, PCOLCE2, PCP4, PCSK6, PDAP1, PDCD4, PDE10A, PDE4D, PDE6A, PDGFA, PDGFRA, PDGFRB, PDHA1, PDHB, PDIA4, PDIA6, PDK1, PDK2, PDK3, PDLIM1, PDLIM5, PDPK1, PDZD2, PEA15, PECR, PEF1, PEG10, PEMT, PEX39, PFDN4, PFDN6, PFKFB3, PFKM, PFN2, PGRMC1, PHC3, PHKB, PHLDA1, PIANP, PIAS3, PIGC, PIGP, PIGR, PIGS, PIGU, PIK3CA, PIK3CB, PIK3IP1, PIK3R1, PIK3R3, PIK3R5, PIK3R6, PINK1, PIP5K1A, PIP5K1B, PIR, PITPNM3, PITX2, PLA2G2E, PLA2G3, PLA2G4A, PLA2G4F, PLA2G6, PLA2G7, PLAA, PLAU, PLAUR, PLCB1, PLCB3, PLCD1, PLCL1, PLEK, PLEK2, PLEKHA5, PLEKHH2, PLEKHO2, PLIN2, PLK1, PLK2, PLK3, PLPP3, PLS3, PLTP, PLXNA4, PLXNC1, PMEPA1, PMS1, PNP, PNPLA2, POLA2, POLD3, POLE4, POLR1C, POLR2E, POLR2F, POLR2I, POLR3H, POMC, PON2, POP4, POPDC2, POR, POT1, POTEB, POU2F2, PPA1, PPARG, PPFIA4, PPIF, PPIH, PPIL6, PPM1A, PPM1F, PPP1CA, PPP1R13L, PPP1R15A, PPP1R8, PPP2R2A, PPP3CC, PPP3R1, PPP3R2, PPP4R2, PPP5C, PPP6R3, PPT1, PRC1, PRCC, PRG2, PRG3, PRIM2, PRKAA1, PRKACB, PRKAR1A, PRKAR2B, PRKCA, PRKCB, PRKCE, PRKCH, PRKCQ, PRKCSH, PRKDC, PRLR, PRMT2IP, PROC, PROCR, PRODH, PRODH2, PROM2, PROS1, PRPF3, PRPF38B, PRPS1, PRPS2, PRSS2, PRSS23, PSAT1, PSD3, PSMA1, PSMA2, PSMA6, PSMA8, PSMB10, PSMB3, PSMB7, PSMB8, PSMC3, PSMC6, PSMD10, PSMD13, PSMD14, PSMD8, PSME1, PSME4, PSMG1, PTBP1, PTEN, PTGER3, PTGS2, PTK2, PTN, PTP4A1, PTP4A2, PTP4A3, PTPN1, PTPN11, PTPN13, PTPN22, PTPN6, PTPRB, PTPRM, PTPRN2, PTPRO, PTTG1, PUM1, PUS7, PVR, PXN, PYCARD, QKI, QPRT, RAB11FIP3, RAB1A, RAB22A, RAB26, RAB3IP, RAB40B, RAB40C, RABGAP1L, RABGGTB, RAC1, RAC2, RACK1, RAD17, RAD23B, RAD51AP1, RAD51D, RAD52, RAF1, RAG2, RALA, RALBP1, RALGDS, RALGPS2, RAMP1, RANBP1, RANBP9, RANGRF, RAP1A, RAP1GAP2, RAPGEF3, RARB, RASEF, RASGRP1, RASGRP2, RASSF3, RAVER2, RBBP4, RBBP6, RBKS, RBL1, RBL2, RBM33, RBM6, RBP4, RBPJ, RCBTB2, RCC1, RCHY1, RCN2, RECK, RECQL, RELA, RELB, REST, RET, RETN, RETREG1, RETSAT, RFC1, RFC4, RFK, RFTN1, RGCC, RGS19, RGS2, RHO, RHOB, RHOBTB2, RHOC, RHOT1, RIDA, RILPL2, RIMS1, RIN2, RING1, RIPK1, RIPPLY3, RNASE2, RNASE4, RNASE6, RNASEH2B, RNASET2, RND1, RND2, RND3, RNF125, RNF128, RNF130, RNF19A, RNF213, RNF220, RNPS1, RO60, ROPN1, RORA, RPA1, RPA2, RPA3, RPL10A, RPL13, RPL23A, RPL24, RPL29, RPL31, RPL35, RPL36, RPL5, RPN1, RPP30, RPP40, RPRM, RPS10, RPS15A, RPS19, RPS24, RPS27A, RPS5, RPS6, RPS6KA3, RPS6KA6, RPS9, RPSA, RRAGD, RRAS, RRAS2, RREB1, RRM2, RRP9, RSAD2, RSL24D1, RSPH1, RUBCNL, RUNX1, RUNX3, RUVBL2, RXRB, S100A1, S100A13, S100A9, S1PR1, SAA1, SACK1F, SACS, SAMD9, SAMHD1, SAMM50, SAP18, SAP30, SAP30BP, SAT1, SATB1, SCCPDH, SCD, SCGB3A2, SCN1B, SCNM1, SCNN1A, SCUBE2, SDCBP, SEC14L1, SEC23IP, SEC24B, SEC31A, SEC61G, SEL1L, SEL1L3, SELENBP1, SELENOS, SELENOW, SEMA3A, SEMA3C, SEMA3F, SEMA5B, SEPHS2, SERINC3, SERINC5, SERPINA10, SERPINB1, SERPINB5, SERPINE1, SERPINE2, SERPINH1, SERTAD4, SESN1, SESN2, SET, SETBP1, SF3B2, SF3B4, SFMBT2, SFPQ, SFR1, SFRP1, SFRP2, SFRP5, SFSWAP, SFTPB, SFXN2, SGCE, SGIP1, SGMS2, SGPP1, SGPP2, SH2B2, SH3GL1, SH3KBP1, SH3TC2, SHROOM3, SIAH2, SIK1, SIN3A, SIN3B, SIRT7, SIX1, SKP2, SLA, SLAMF8, SLC12A2, SLC12A7, SLC12A8, SLC13A3, SLC15A4, SLC16A2, SLC16A8, SLC1A2, SLC1A5, SLC20A1, SLC22A6, SLC24A3, SLC25A13, SLC25A19, SLC25A20, SLC25A37, SLC25A40, SLC26A6, SLC27A2, SLC29A1, SLC2A1, SLC2A5, SLC2A6, SLC30A5, SLC33A2, SLC38A10, SLC38A2, SLC38A3, SLC39A8, SLC3A1, SLC41A1, SLC43A2, SLC43A3, SLC45A1, SLC4A7, SLC5A11, SLC5A3, SLC66A3, SLC6A12, SLC6A15, SLC6A19, SLC9A1, SLCO2B1, SLCO3A1, SLFN12, SLFN12L, SLPI, SMAD1, SMAD2, SMAD3, SMAD4, SMAD6, SMAD7, SMARCA4, SMARCD3, SMC4, SMG1, SMG7, SMG8, SMIM11, SMN1, SMPD1, SMYD2, SNAI2, SNAP29, SNAPC3, SNAPC5, SNCA, SNCG, SNRNP27, SNRPA1, SNRPE, SNRPF, SNRPG, SNX16, SOAT2, SOD2, SOS1, SOS2, SOX1, SOX11, SOX17, SOX4, SOX5, SOX7, SOX9, SP3, SP4, SPAG9, SPANXB1, SPARCL1, SPATA2, SPC24, SPHK2, SPIB, SPIN1, SPIN2A, SPINK2, SPINK5, SPINT1, SPP1, SPP2, SPRY1, SPRY2, SQLE, SRC, SRD5A1, SRGAP2, SRGN, SRP14, SRP9, SRPK1, SRPX, SRRM1, SRRT, SRSF11, SRSF3, SRSF5, SRSF7, SSPN, SSR1, SSX1, SSX3, ST3GAL6, ST6GALNAC4, STAG2, STAG3, STAM, STAM2, STARD6, STAT1, STAT2, STAT3, STAT5B, STC2, STEAP1, STMN1, STRADA, STRADB, STRAP, STUB1, STX12, SULF1, SULF2, SULT1C2, SULT1E1, SUMO1, SUPT16H, SUPT6H, SUSD2, SUV39H1, SUZ12, SV2C, SYCP1, SYCP2, SYNGR1, SYNGR2, SYNPO, SYNPO2, SYP, SYT11, SYT7, SYTL2, TAB1, TAB2, TAB3, TACSTD2, TAF10, TAF15, TAF1C, TAF4, TAF7L, TAF9, TAL2, TALDO1, TANK, TAP1, TAX1BP1, TBC1D4, TBC1D7, TBC1D9, TBCA, TBK1, TBX2, TCAF1, TDRD7, TENM1, TENM2, TERF2, TESC, TFAP2C, TFAP2D, TFCP2L1, TFF1, TFPI, TFRC, TG, TGFA, TGFB1, TGFB1I1, TGFBI, TGFBR2, TGFBR3, THAP12, THBS2, THEM4, TIMELESS, TIMM17A, TIMP1, TIMP2, TIMP3, TINAG, TINF2, TIPARP, TIPRL, TIRAP, TJP2, TK1, TKTL1, TLCD3A, TLK2, TLR9, TM2D3, TMBIM6, TMED5, TMEM11, TMEM158, TMEM223, TMEM50A, TMEM59, TMEM67, TMEM8B, TMSB10, TMSB15A, TNF, TNFAIP2, TNFAIP3, TNFRSF25, TNFRSF8, TNFSF10, TNFSF12, TNFSF4, TNFSF8, TNFSF9, TNIP1, TNKS2, TNNC2, TNNT1, TNPO1, TNRC6B, TOMM34, TOP2A, TOX3, TP53, TP53INP1, TP53INP2, TPBG, TPI1, TPM1, TPM2, TPM4, TPPP3, TPRG1L, TPT1, TRADD, TRAF1, TRAF3IP3, TRAF4, TRAFD1, TRAM1, TRAPPC12, TRIB1, TRIM14, TRIM15, TRIM2, TRIM21, TRIM25, TRIM28, TRIM31, TRIM46, TRIM59, TRIM6, TRIO, TRIP13, TRIP6, TRMT10B, TRMT11, TRPM4, TRPV6, TRRAP, TSC22D3, TSC22D4, TSFM, TSHB, TSPAN3, TSPAN4, TSPAN8, TSSK6, TST, TTC22, TTC9, TTLL12, TTLL5, TTN, TTYH3, TUBA1B, TUBA3C, TUBA3D, TUBB, TUBB2A, TUBB2B, TUBB3, TUBB4A, TUBB6, TUBGCP3, TUBGCP4, TUG1, TWF1, TXK, TXN, TXNDC12, TXNDC9, TXNIP, TXNRD1, TXNRD2, TYMP, TYRP1, UACA, UAP1L1, UBA2, UBA5, UBA6, UBA7, UBE2D1, UBE2D3, UBE2E3, UBE2L6, UBE2T, UBN1, UBQLN1, UBXN7, UCHL1, UCK2, UCP2, UFL1, UGT1A6, UGT1A8, UGT2A1, UGT2B28, UGT8, UNC5B, UQCC2, UQCR11, USO1, USP15, USP18, USP20, USP32, USP4, USP6, USP9X, VAMP2, VAMP3, VAMP8, VARS2, VASH1, VASH2, VASN, VAT1, VCAM1, VCAN, VEGFA, VMP1, VPS37D, VPS45, VPS52, VRTN, VSIG1, VSIR, VTN, VWA3A, WARS1, WAS, WASHC4, WASL, WBP1, WDHD1, WDR76, WDR77, WDSUB1, WHAMM, WNT3A, WNT5A, WNT5B, WNT7A, WSB2, WSCD2, WWC1, WWP1, XBP1, XPO1, XRCC3, XRCC4, XRCC5, XYLT1, YBX2, YBX3, YEATS4, YIF1A, YIPF5, YKT6, YWHAB, YWHAG, YWHAQ, ZBTB48, ZBTB7B, ZC2HC1A, ZC3H14, ZDHHC17, ZFP1, ZFP36, ZFP36L1, ZFP92, ZFPM1, ZFR2, ZFYVE28, ZFYVE9, ZIC2, ZMAT3, ZNF112, ZNF124, ZNF141, ZNF146, ZNF207, ZNF219, ZNF260, ZNF274, ZNF276, ZNF286A, ZNF367, ZNF395, ZNF44, ZNF608, ZNF623, ZNF655, ZNF703, ZNF706, ZNF707, ZNF750, ZNF770, ZNF821, ZNF84, ZNRD2, ZRANB1, ZSCAN12
